Paper: PMC2752459
Source: Rummagene, which extracts columns of genes from supplementary tables. Genes are given as human symbols even where the study used another organism, and not in the table's order.

Column: 1471-2334-9-152-S2.xls-Sheet1-Unnamed_1
Caption: 4 transmembrane receptors. Full ontological tables including Affymetrix IDs are shown in Additional File **2**  Additional file 2Ontological groups overrepresented by genes upregulated in spore- and mock infected HAMs. The list of ontological groups overrepresented by genes upregulated in spore- and mock infected HAMs  Click here for file
Genes (96): ZNF587, RC3H2, SLAMF7, TNFAIP8, TAB3, DUSP2, HIC2, SOX4, NR4A2, CXCR6, RNF17, TCHP, IER3, NR4A3, PPP1R15A, PAQR8, CD44, BTNL9, ZNF589, MED13, ZNF624, HIVEP2, CXCL2, BPTF, CCL4L1, ENO3, PROP1, MCL1, POU2F1, CCL20, ZBTB14, MFSD2A, PVR, TEX13A, LHX3, ZBTB10, GP1BB, CD6, POU5F1, DUSP1, SKIL, UBLCP1, ZNF33B, F3, TNFSF9, DDIT4, PCDHA9, SERPINB9, RNF19B, BABAM2, NFIA, NFE2L2, PCGF3, ERF, REST, LIN28A, KLF12, RTN3, ZNF609, IGDCC3, ZFX, EGR1, ZNF395, PRRX1, FOSL1, GYPA, PNRC1, KRTAP5-5, ZNF586, ICAM1, TBXA2R, OSGEPL1, SUFU, ZFHX4, DUSP16, PLCD4, HEY1, GLIS2, CCL5, IL17RB, REEP5, MYBBP1A, DRD2, EZH2, KLF5, ZNF280D, TMEM185A, ZNF331, CCL3L1, GTF2IRD2, RNF166, GPR84, FZD2, MARCHF1, ZNF638, NFATC1

Column: 1471-2334-9-152.nxml--Cytokine
Caption: The results of protein analysis by Luminex assay (Table **5**)  Luminex cytokine assay compared with results from Affymetrix microarray analysis.1IL-1αIL-1βIL-2IL-3IL-4IL-5IL-6IL-7IL-8IL-10IL-12p40IL-12p70IL-13IL-15GM-CSFIFN-γTNF-αEotaxinMCP-1RANTESMIP-1αIP-10IFN-α
Genes (12): IL7, IL13, CCL2, CCL5, IL10, CXCL10, IL6, IL5, IL15, IL4, IL3, IL2

Column: 1471-2334-9-152-S1.xls-Sheet1-Unnamed_2
Caption: expressed in a given condition (the second set) were combined for further analysis (Table **1**)  Additional file 1List of differentially expressed genes between mock infected and spore infected cells. Genes overexpressed or only expressed in spore exposed Av - arithmetic mean of gene expression across arrays in a given condition (Mock/Spore). SD - standard deviation of gene expression. P - probability that the expression result is due to background noise, pA - associative p-value for a gene being different between groups. Ratio of average expression levels is presented for reference only, since for uniquely expressed genes the denominator (noise expression level) is meaningless. Groups of genes overexpressed and only expressed in spore infected cells are highlighted  Click here for file
Genes (231): ZNF587, NFKBIZ, NFKB1, AP1S2, ADGRD1, CD44, TSEN2, KCNJ2, TCHP, EPS8L1, NACC2, IL18, CLEC16A, HIVEP2, SSBP3, MYBBP1A, SYDE1, DNAAF1, OVCA2, IER5L, GLIS2, GRAMD2B, SUFU, NECAB1, CXCL2, REST, TBC1D22B, LRRC2, ZFHX4, ST3GAL6, RNF166, HIC2, CBLC, PCDHA9, SOD2, NFIA, OSGEPL1, ZC3H12A, ADAMTSL4, MED13, EIF4E, PCGF3, CRTAP, NFKB2, KLF5, GPR84, LDB3, LRCH1, PVR, NFATC1, KLF12, REEP5, GAB2, NR4A2, RAPGEF2, ADCY4, PAQR8, GALNT5, SKIL, LHX3, ZBTB10, CCL4L1, SPRR1A, TACC3, SAMD4A, TAB3, PRODH2, TMEM117, NHS, IL1A, SYNE1, SCUBE3, NUDT17, FZD2, PTPN4, PNRC1, CCL20, ENO3, ABCF2, RTCA, CST2, TEX13A, CLEC7A, EGR1, CYB5D1, F3, VIL1, CPOX, CALB2, RNF17, BTNL9, RBFOX1, TNF, ARL10, CCL5, TMC5, GCH1, POLE, NFE2L2, BCL2L11, HEY1, IER3, ATP2B1, CD6, SLC1A3, CYP2C9, USP54, ELOVL7, FOSL1, ASB4, IL17RB, IRAK2, PRRX1, PEX14, KITLG, LIN7B, CP, TMPRSS15, TNFAIP3, ASXL3, ZNF609, KRTAP5-5, PIM3, TNIP3, PCNX3, ALDOB, JAG1, DDIT4, ZNF586, LMTK3, CNTN4, SLC39A10, TP53INP2, CD274, SOX4, FUT8, MCL1, ZNF33B, SLC30A6, NBN, ADAM19, PROP1, SLAMF7, FBXO11, ADM, PTCRA, LIN28A, ZBTB14, CXCR6, DISP2, GYPA, ZNF280D, BPTF, ZNF624, DUSP16, ATM, CXCR4, TNFAIP8, GALNT3, NLRP3, ANKRD10, AQP7, NR4A3, ZNF142, ICAM1, PIK3C2B, NAMPT, TNFSF9, SH2D3A, TMT1A, TIFA, CELA3A, CLCNKB, ELOVL5, BTG2, SERPINB9, PTGIS, UBLCP1, RNF19B, ZNF589, HNRNPM, ERF, IGFBP7, REEP1, ZNF331, GTF2IRD2, PTX3, CCL3L1, ZFX, HECTD2, SYT9, MFSD2A, PGAP1, TNKS, POU2F1, DRD2, FASN, TMEM185A, S100A6, SH3D19, GBP1, KRT78, IGDCC3, TNFAIP2, EZH2, BABAM2, DUSP2, YWHAZ, PIP5KL1, DUSP1, EPOR, NEIL2, HNRNPU, GP1BB, ZNF395, TBXA2R, THSD4, WDR91, KDM6B, TRAPPC12, DCN, CDKAL1, SOCS1, PPP1R15A, USP22, FGFR1, SPINT1, ABL2, FAM13A, WTAP, FUT2
